Paper: PMC9414743 (part 6 of 6)
Source: Rummagene, which extracts columns of genes from supplementary tables. Genes are given as human symbols even where the study used another organism, and not in the table's order.

Column: NIHMS1797327-supplement-5.xlsx-Prostate_Lineage_Others-Barros-Silva_Stromal
Caption: in T cell exclusion and YAP-dependent PC progression (Wang et al., 2016; Figure S3D; **Table S4**)
Genes (11): CD109, ENPEP, ENTPD1, ICAM2, JAM2, KDR, LEPR, PECAM1, PROCR, THBD, VIM

Column: NIHMS1797327-supplement-5.xlsx-Prostate_Lineage_Others-Sala_LSC_med
Caption: in T cell exclusion and YAP-dependent PC progression (Wang et al., 2016; Figure S3D; **Table S4**)
Genes (74): ACSM3, ALDH1A3, ANXA1, APOD, AREG, ARL14, ASPA, ATP10B, B4GALNT2, BACE2, BTC, C3, CADPS, CAPN13, CAPSL, CD55, CDC42EP5, CDK6, CLCA1, CLU, CTSE, CTSH, CXCL13, CXCL17, CYP2F1, DUSP4, EDN1, F5, FFAR4, GFPT2, GPRC5A, GSDMC, GSTA3, IGSF11, IL1RN, KCNK5, KRT23, KRT4, KRT7, LENG9, LGALS3, LTF, MEIS2, MGAT5, MYOF, NBEA, NGF, NT5C2, OSBPL3, PGLYRP1, PPARG, PRSS22, PSCA, REG3A, REG3G, S100A1, SAA1, SBSN, SCARA3, SCEL, SDCBP2, SLC25A24, SMIM5, SPNS2, SPTLC3, SULT1C2, SULT1E1, TCF21, TNFAIP6, TSPAN8, TSTD1, UGT2B10, USP6NL, WFDC2

Column: NIHMS1797327-supplement-5.xlsx-Prostate_Lineage_Others-Zhang_Luminal_Label_retaining_cell
Caption: in T cell exclusion and YAP-dependent PC progression (Wang et al., 2016; Figure S3D; **Table S4**)
Genes (597): AASS, ABCA6, ABCC2, ABLIM2, ACE, ACKR1, ACOT4, ACSL3, ACYP2, ADAM11, ADAM23, ADGRF1, ADIG, ADM2, AGXT2, AIFM3, AIRE, AJAP1, ALDH1L2, ALOXE3, AMIGO3, AMN, ANK2, ANKDD1A, ANKS1B, ANLN, ANO3, AP3B2, APOL6, AQP8, ARFGEF3, ARHGAP28, ARHGAP40, ARHGEF10L, ARHGEF38, ARID3C, ARL14, ARSI, ASPA, ASPG, ASPNAT, ATP10B, ATP12A, ATP13A4, ATP13A5, ATP6V0A4, ATP6V1C2, B3GALT1, BASP1, BCL2L14, BDH2, BEST1, BEX4, BHLHA15, BICDL1, BMP8B, BMPR1B, BPIFC, BRINP2, BSPRY, BTBD16, BTC, C1QTNF2, C1QTNF9, C1RL, C4B, C4BPA, CACNA1B, CADM2, CADM3, CADPS, CAMSAP3, CAPN11, CAPN5, CAPN8, CAPS2, CARD14, CARTPT, CCDC149, CCDC160, CCDC73, CCDC74A, CCDC80, CCDC89, CCSER1, CCT6B, CD163, CD24, CD55, CDH19, CELF3, CELF6, CEND1, CERS3, CFAP100, CFAP44, CHAC1, CHADL, CHL1, CHRDL1, CHRNA10, CHRNA3, CLDN2, CLDN3, CLEC10A, CLEC14A, CLEC4D, CLIC5, CLPS, CMTM5, CNDP1, CNKSR2, COL11A1, COL14A1, COL20A1, COL28A1, COL5A2, CPA4, CPN1, CRISP1, CRTAC1, CRYAB, CRYM, CSMD1, CTNNA2, CTNS, CUX2, CWH43, CXCL5, CYP24A1, DBH, DEGS2, DEPDC5, DERL3, DHRS2, DLEC1, DNAAF1, DNAH11, DNAH12, DNASE2B, DNM3, DOCK3, DOCK4, DPP4, DPP6, EAF2, EDIL3, EEF1A2, EFHD1, EGF, EIF2AK3, ELAVL2, ELF5, ELFN1, EMX2, ENTPD7, EPHB2, ERFE, ERICH3, ESR2, ESRRG, ESYT3, EXPH5, F10, F13A1, F2, FAIM2, FAM107A, FANCA, FANK1, FAR2, FBP1, FBP2, FCGR2B, FEZ1, FGF5, FGL1, FNDC1, FOLR1, FOXD3, FRK, FRMD5, FRMPD1, FUT9, FXYD2, GABRP, GAD2, GALNT17, GALNT5, GAP43, GATA2, GDNF, GFAP, GFRA2, GFRA3, GGCT, GIPC3, GLB1L3, GOLT1A, GPHA2, GPR162, GPR17, GPR37L1, GPR62, GPR75, GPRC6A, GREB1, GRIK2, GRIK3, GRIN2D, GSDMA, GXYLT2, HAPLN1, HEPACAM, HERPUD1, HHIPL2, HID1, HKDC1, HNF4G, HOOK1, HOXB9, HOXC10, HOXC11, HOXC4, HOXC6, HRH3, HS6ST3, HSD17B11, HSD17B14, HTRA4, IBTK, ICA1, IGLON5, IGSF21, IHH, IL1RAPL1, IL36R, IL5RA, INPP5J, INSC, IQGAP2, IVL, JAKMIP2, KASH5, KCNA1, KCNA2, KCNA6, KCNH2, KCNH6, KCNH8, KIFC1, KLF12, KLHL30, KLK1, KLK13, KLK9, KRT19, KRT20, KRT23, KRT36, L1CAM, LCT, LGI4, LHFPL2, LIMCH1, LIMS2, LMO7, LPL, LRRC36, LRRC4B, LRRC4C, LRRC74B, LTF, LUZP2, LY96, MAB21L1, MAL, MAP3K13, MAP3K15, MAPK10, MAPK8IP2, MAT1A, MCF2L, MCOLN2, MCOLN3, MEGF10, MFSD2A, MFSD6L, MIA2, MLIP, MLPH, MMD2, MMP24, MMP9, MOGAT1, MRGPRF, MROH2B, MS4A7, MSR1, MT3, MUC19, MYBPC1, MYCBPAP, MYH14, MYL1, MYO15A, MYO5C, MYOC, NAALADL2, NALF2, NBAS, NCAM2, NDST3, NEB, NECAB1, NECTIN4, NEFH, NEK5, NIPAL1, NKAIN1, NKAIN2, NKAIN4, NKD2, NKPD1, NLGN3, NNMT, NOS1, NOSTRIN, NPR1, NPW, NPY, NR3C2, NRAP, NSG2, NTNG1, NXPE2, NXPE3, NYX, OASL, ODAD2, OLFM4, OLR1, OMP, OTUD7A, P2RX2, P2RY12, P2RY2, P4HA3, P4HTM, PALM2AKAP2, PAPPA, PATE4, PCDH20, PCDHB4, PCLO, PCSK1N, PCYT1B, PDE8B, PDE9A, PDIA5, PEX5L, PF4, PHOX2B, PIEZO2, PKD1L3, PKD2L1, PKP2, PLA2G2D, PLA2G4F, PLA2G5, PLCH1, PLP1, PLPP7, PLSCR4, PLXNB3, PNLIPRP1, PNLIPRP2, PNPLA1, POSTN, POU2F3, POU3F3, PPFIBP2, PPM1E, PPP1R14D, PPP1R36, PRDM16, PRIMA1, PRKCA, PRLR, PROC, PRODH, PROM1, PRR9, PRSS41, PRTG, PTCHD1, PTGDS, PTPRH, PTPRN2, PTPRZ1, PYROXD2, R3HDML, RAB39B, RAD51AP2, RALGPS1, RANBP17, RASAL1, RASEF, RASGEF1C, RASL10A, RBBP8NL, RBFOX1, RBPJL, REC8, RHOV, RHPN2, RIMS2, RNF17, RNF180, RNF183, RP1, RPGRIP1, RRAGD, RSPH1, RSPH4A, RSPH9, RTN1, S100B, SAMD12, SAMD13, SBSN, SCAMP4, SCG2, SCG3, SCGB1A1, SCN3A, SCN4A, SCN7A, SCN8A, SCN9A, SCRN1, SCUBE2, SELE, SELP, SEMA3B, SEMA4G, SERPINA5, SERPINB2, SERPINB8, SERPIND1, SERPINF2, SFRP1, SFRP5, SGCD, SGSM3, SHANK2, SHISA3, SHISA6, SHISA7, SHROOM1, SIDT1, SIGLEC15, SIM1, SLC10A4, SLC15A1, SLC16A7, SLC17A9, SLC18A1, SLC22A1, SLC26A3, SLC30A10, SLC30A2, SLC31A2, SLC34A2, SLC35F1, SLC35G2, SLC38A1, SLC3A1, SLC44A4, SLC44A5, SLC5A1, SLC5A7, SLC6A14, SLC7A4, SLC9A2, SLC9A4, SLC9A7, SLCO4C1, SLITRK2, SLITRK5, SLITRK6, SMAD9, SNAP25, SNAP91, SOSTDC1, SOX10, SPAG1, SPAG17, SPINK2, SPOCK3, SPRR2F, SPRR2G, SPTB, SPTBN2, SPTBN5, SRCIN1, SRPX, STK32A, STMN3, STXBP6, SVOPL, SYN1, SYN3, SYNE4, SYNPR, SYT10, SYT17, SYT4, SYTL4, SYTL5, SYVN1, TAC1, TACR2, TACR3, TAFA5, TBC1D30, TBX4, TC2N, TCFL5, TDRD5, TENM1, TEX11, TEX15, TFAP2B, TFEC, TGM4, TLR4, TLR5, TMCC3, TMEM121, TMEM169, TMEM171, TMEM178B, TMEM200C, TMEM236, TMEM45A, TMEM92, TMOD1, TMOD4, TMPRSS13, TMPRSS2, TMPRSS5, TNFSF18, TNFSF4, TNNI3, TREM2, TRIM10, TRIM15, TRIM40, TRIM67, TSPAN1, TSPAN13, TTBK1, TTYH1, TUBA8, TUBB3, TULP2, UCP1, UFL1, UNC13B, UNC5A, UNC80, UPK1B, UPK2, UPK3A, VAT1L, VILL, VIP, VNN1, VSIG8, VSTM2A, VSTM2B, VSTM5, WDR17, WDR72, WFDC8, XKR4, XKR9, ZDHHC14, ZFP37, ZIC5, ZNF25, ZNF483, ZNF750, ZPBP2, ZSCAN22, ZSWIM5
